Paper: PMC11748842 (part 1 of 2)
Gene lists read by software from the paper's tables and supplementary files (Rummagene). Names were converted to human gene symbols, whatever the organism studied; row order is not kept.

Column: 12943_2025_Article_2231.nxml-Table_1-Representative_genes
Genes (24): CCR7 CTLA4 KLRC1 KIT JUN F3 GPR183 HSPA6 GZMK FCN1 SLC4A10 MARCO CFD COLEC11 FCGR3B CLEC9A RGS5 FGFBP2 NR4A2 CCL5 STMN1 APOE MYH11 CD1C

Column: 12943_2025_2231_MOESM11_ESM.xlsx-Table_S2-Table_S2_Curated_gene_signatures_used_to_characterize_CD8_T_cells
Genes (40): ID3 ID2 FOSB FCGR3A FASLG ZEB2 STAT5A CX3CR1 RUNX3 JUN KLRK1 JUNB KLRB1 BATF STAT2 KLRD1 STAT6 KLRG1 CD69 KLRF1 STAT1 FOS HOPX STAT4 PRDM1 ZNF683 NR4A1 IRF4 CD300A FGFBP2 TBX21 EOMES NR4A3 NR4A2 CD38 PBX3 NKG7 FAS JUND CD44

Column: 12943_2025_2231_MOESM11_ESM.xlsx-Table_S2-Unnamed_1
Genes (14): TIGIT LAIR1 LAYN TOX ENTPD1 LILRB1 CD244 HAVCR2 PDCD1 BTLA CD160 VSIR CTLA4 LAG3

Column: 12943_2025_2231_MOESM11_ESM.xlsx-Table_S2-Unnamed_2
Genes (22): PRF1 IFNG CTSB CTSA SERPINB6 SERPINB9 TNF CSTB GZMH SERPINB1 CAPN2 CTSD CTSW CST7 CST3 LAMP3 LAMP1 GZMA CTSC GNLY GZMB GZMK

Column: 12943_2025_2231_MOESM11_ESM.xlsx-Table_S2-Unnamed_3
Genes (163): MINK1 JUN TXN2 PRDX5 PSMA3 PSMA6 PSMD7 RBX1 RPA3 GABARAPL1 STAT3 PSMB2 CAMK2G HIKESHI CCAR2 CEBPB HMGA1 CDKN2C UBA52 PSME1 RB1CC1 ATG12 HSF1 MAPKAPK3 DNAJB6 ELOC RPA2 GPX1 TNRC6C GABARAPL2 PSMA1 ST13 GSTP1 DNAJB1 CITED2 CDKN1A CCS UBE2D3 PSMA4 LAMTOR1 HSPA5 PSMB3 PSMB10 LAMTOR5 PSMB8 CHMP7 LAMTOR4 CDC26 PSMF1 ANAPC11 RPS27A MDM4 CABIN1 EED GABARAP HIF1A PSME2 PSMD3 CYCS PSMD9 PSMB6 UVRAG RPS6KA3 UBE2D2 TERF1 CREBBP TFDP2 PRDX6 YWHAE HSBP1 HSPA1A CDK4 BAG1 GSK3B TNRC6B TERF2IP PSMC3 PSMD13 PSMD6 PRDX3 SOD1 WDR45 RELA ATG4D VHL PSMC6 PSMA2 PSMD12 PSMD2 TPR ATOX1 UBC ATM PSMD8 HSPH1 PSMA7 ETS1 RPS6KA1 MAP1LC3B ATG5 DYNLL1 DYNLL2 SEM1 BAG3 MAP2K3 WIPI2 CHMP3 DNAJC2 KDM6B TNRC6A ATG14 NCF1 HSPA6 P4HB EHMT2 ANAPC16 CDK6 CHMP2A PSMD14 HSPA1B LAMTOR2 MAPK1 TINF2 FKBP4 PSMB9 PRDX2 RANBP2 CXCL8 PRDX1 RBBP4 HSP90AB1 BAG5 PSMC4 CHMP4A ANAPC5 CDKN2D TXN EEF1A1 NFKB1 HSP90AA1 CAT ATG3 PSMA5 VCP NUP210 PSMC5 PTGES3 RPS19BP1 ATR RHEB PSMB1 ELOB PSMC1 UBB TNIK EHMT1 CHMP2B HSPA8 HSPA4 CYBA FOS MTMR14 UBE2D1

Column: 12943_2025_2231_MOESM11_ESM.xlsx-Table_S3-Table_S3_Curated_gene_signatures_used_to_characterize_CD4_T_cells
Genes (31): BATF STAT1 ZEB2 FAS TBX21 NR4A2 RUNX3 KLRG1 CD38 KLRD1 NKG7 KLRB1 FOSL2 FGFBP2 JUNB FOSB STAT3 AHR CD44 ID2 CD69 HOPX NR4A1 JUND JUN EOMES FOS CD300A CX3CR1 PRDM1 ID3

Column: 12943_2025_2231_MOESM11_ESM.xlsx-Table_S3-Unnamed_1
Genes (10): CTLA4 VSIR LAG3 TOX TIGIT LAYN HAVCR2 BTLA PDCD1 ENTPD1

Column: 12943_2025_2231_MOESM11_ESM.xlsx-Table_S3-Unnamed_2
Genes (19): CTSW CTSD GZMM GZMK SERPINB9 TNF CTSC GNLY CTSA CAPN2 PLEK PRF1 CTSH GZMH IFNG GZMA GZMB CTSB CST7

Column: 12943_2025_2231_MOESM11_ESM.xlsx-Table_S3-Unnamed_3
Genes (376): CDC27 NCF1 RPTOR ATG3 SEM1 PSME3 ATG7 ELOC DNAJC7 SUZ12 HSPA12B ATG4A SOD2 LAMTOR3 NUP35 VEGFA AGO4 CDC16 HIF1AN HSP90AB1 GPX5 ANAPC5 SIRT1 HSP90AA1 RELA EHMT2 TXN2 MAP1LC3C PSMB3 CDKN1B RPS6KA3 PSMD4 WIPI1 DYNLL1 ARNT AKT1S1 HMGA2 PSME1 CHMP2A TINF2 HSPA1L EPAS1 YWHAE RPA2 SP1 CYBA BECN1 GPX6 DNAJB6 NUP205 MAPK9 MAPKAPK3 CAMK2B CDKN2D PHC2 RPS19BP1 UBE2D3 PSMA4 ATG4B PSMA1 NCF2 MLST8 PSMA7 PSMD12 ATG9A HIKESHI AMBRA1 PSMB6 UBE2D2 RING1 GSR TXNRD2 EGLN3 PSMC3 CCNE1 CBX2 MDM2 MAPK7 GPX7 TERF2IP CDKN1A PRDX5 ATP7A PRDX1 PSMB2 MAPK8 CXCL8 WDR45 KDM6B UBE2C PRKAG3 CBX6 NUP43 RB1 LAMTOR2 NUP93 TSC2 PRDX6 NUP160 ASF1A GPX2 HSPA9 EP300 AQP8 POM121C PSMF1 UVRAG AGO1 RANBP2 NUP153 CABIN1 E2F2 EEF1A1 BMI1 TFDP1 PSMD13 PHC1 ID1 PSMB10 HIGD1A PTGES3 PSMA5 UBB TNRC6B PSMB11 PSMB4 RB1CC1 NUP58 GSTP1 ATG10 PRKAG2 CDKN2C PSMB5 SOD3 ATR RBBP7 MAP2K3 NUP210 PSMD6 PSMC5 UBE2E1 BAG3 PRKAB2 ULK1 VCP CDKN2A NUP98 CDKN2B IGFBP7 CHMP4A MAPK11 CYBB RPS27A RRAGC NDC1 ATG5 BAG1 RPA3 IL6 ATG101 CCNA2 IL1A STAT3 GPX1 CCNE2 HSPA4 EP400 BAG5 ANAPC7 EHMT1 HSPA13 MAPKAPK2 ANAPC4 JUN NUP155 CDK6 ST13 AAAS BAG2 SCMH1 CAMK2D LAMTOR1 MAP2K6 PSMC1 RPS6KA2 UBE2D1 CA9 HSPA8 EZH2 HSBP1 CYCS GSK3B LMNB1 CCNA1 MAPK14 RAE1 WTIP HSPA5 LIMD1 EED MAP1LC3A MTMR3 TERF2 ERO1A ETS1 CHMP3 HSF1 CUL2 HSPA1B PSMC6 MAPKAPK5 HSPA14 CHMP4C PSMC2 PHC3 RRAGA ANAPC15 PSMD9 NOX4 NUP62 CBX8 PSMB9 TP53 POM121 NUDT2 CAT NUP107 SEH1L DNAJB1 ANAPC1 PRKAA1 NUP214 HSPA6 TERF1 UBN1 RHEB DNAJC2 MAPK3 RPS6KA1 ATG4D NFKB1 WDR45B MAP4K4 PSMD14 MAP2K7 NUP188 PSMD5 E2F1 ANAPC11 PSMD2 FOS CREBBP PSMB8 AGO3 TNIK CHMP2B CAMK2G MINK1 NUP54 TPR MAPK1 AJUBA NUP88 NUP37 PSMD1 CDK4 PSMB1 CDC26 ATG14 TXNRD1 PIK3C3 RNF2 PSMA3 CCS MAP2K4 PSMA6 ATG4C PSME4 CDC23 ATOX1 RRAGD IFNB1 RBX1 CBX4 HIF3A WIPI2 ETS2 GABARAPL2 HIF1A ACD ANAPC2 CHMP7 PSMD3 P4HB RRAGB NUP50 BAG4 ELOB EPO HSPA1A HSPA4L HMGA1 EGLN1 PRKAB1 FZR1 ANAPC10 PSMA8 ATG12 RAD50 CCAR2 CHMP6 CITED2 MAP3K5 NCF4 RBBP4 KAT5 TFDP2 UBA52 MAPK10 TNRC6C RPA1 SOD1 PRDX3 POT1 NOX5 HSPA12A NUP85 E2F3 ATG13 MDM4 TSC1 PSMD10 ATM ATG16L1 MOV10 MTMR14 GPX3 GABARAPL1 TNRC6A PSMD8 NUP133 EGLN2 HIRA PSMA2 LAMTOR5 TXN CAMK2A PRKAG1 UBC DYNLL2 PRKAA2 HSPH1 PRDX2 MTOR LAMTOR4 PSME2 PSMB7 NBN PSMD11 ATG9B MRE11 MAP1LC3B PSMD7 HDAC6 GABARAP ANAPC16 CEBPB PSMC4 CHMP4B ERF CDK2 VHL GPX8 HSPA2 PIK3R4 FKBP4

Column: 12943_2025_2231_MOESM11_ESM.xlsx-Table_S4-Table_S4_Curated_gene_signatures_used_to_characterize_NK_cells
Genes (11): CXCL9 CCL5 CCL3 IL15 CXCL10 CCL4 IL1B CCL2 IL6 IL7 IL18

Column: 12943_2025_2231_MOESM11_ESM.xlsx-Table_S4-Unnamed_1
Genes (8): GZMM GNLY GZMH GZMK GZMB PRF1 GZMA CTSW

Column: 12943_2025_2231_MOESM11_ESM.xlsx-Table_S4-Unnamed_2
Genes (28): IER2 HSP90AA1 NFKBIA JUNB DUSP1 HSP90B1 HSPA1B DNAJB1 NFKBIZ JUN RGS2 SLC2A3 HSPH1 CALU FOSB ZFAND2A EGR1 HSPA6 HSPA1A HSPB1 ZFP36L1 SOCS3 HSP90AB1 ZFP36 HIF1A UBC FOS BAG3

Column: 12943_2025_2231_MOESM11_ESM.xlsx-Table_S4-Unnamed_3
Genes (15): KLRC1 LAIR1 PDCD1 KIR2DL1 SIGLEC9 KIR3DL2 SIGLEC7 KIR3DL1 TIGIT CD300A HAVCR2 LAG3 KLRB1 KLRD1 CTLA4

Column: 12943_2025_2231_MOESM11_ESM.xlsx-Table_S4-Unnamed_4
Genes (13): HLA-E HLA-DQA1 HLA-C HLA-F HLA-DPA1 HLA-A HLA-DQB1 HLA-DRB5 HLA-DPB1 HLA-DQA2 HLA-DRB1 HLA-B HLA-DRA

Column: 12943_2025_2231_MOESM11_ESM.xlsx-Table_S4-Unnamed_5
Genes (13): CXCR6 CCL3L3 CCL5 CCR4 CXCR4 CCL4 CCL3 CXCR2 CXCL13 CCR5 CXCR3 CCL4L2 CX3CR1

Column: 12943_2025_2231_MOESM11_ESM.xlsx-Table_S5-Table_S5_Curated_gene_signatures_used_to_characterize_B_cells
Genes (24): MAP2K6 MAPK14 TNFRSF1A NFKB1 TANK JUN RELA TRADD ATF1 CASP2 MAP2K4 MAP3K14 RIPK1 MAP3K1 IKBKB MAPK8 CHUK MAP4K2 TNF NFKBIA CRADD MAP2K3 TRAF2 IKBKG

Column: 12943_2025_2231_MOESM11_ESM.xlsx-Table_S6-Table_S6_Curated_gene_signatures_used_to_characterize_macrophage_and_dendritic_cell
Genes (15): CCL5 CXCL11 CCR7 IDO1 CXCL10 IL1B CD86 IL1A TNF CXCL9 IL6 KYNU CD40 IRF5 IRF1

Column: 12943_2025_2231_MOESM11_ESM.xlsx-Table_S6-Unnamed_1
Genes (34): CD276 CTSC CCL22 VTCN1 CTSD CCL4 MMP19 TNFSF8 MMP14 TGFB3 EGF CCL20 MMP9 CTSB VEGFC CCL18 TGFB1 CCL17 VEGFA WNT7B CTSA CLEC7A VEGFD MSR1 CCL13 LYVE1 FASLG IRF4 TGFB2 VEGFB FN1 IL4R TNFSF12 CCL24

Column: 12943_2025_2231_MOESM11_ESM.xlsx-Table_S6-Unnamed_2
Genes (25): FGF18 EDN1 E2F3 SPP1 CXCR4 JAG2 CCND2 CCNE1 PDGFA VEGFA CD44 PTK2 TNFAIP6 HEY1 MMP9 TYMP EZH2 VCAN VAV2 FGFR1 FYN JAG1 STC1 ITGAV NOTCH1

Column: 12943_2025_2231_MOESM11_ESM.xlsx-Table_S6-Unnamed_4
Genes (49): CCL22 POGLUT1 NUB1 NDE1 BZW1 SPG11 TUBB6 GCSAM LAD1 SOCS2 ID2 NFKB1 KIF2A TNFRSF11B NAV1 BMAL2 KDM2B BTG1 IL32 NRP2 FSCN1 TNFAIP2 RFTN1 IL7R UVRAG CCL17 CYRIA LY75 MREG ERICH1 SIAH2 PPP1R9B BMP2K INSM1 BIRC3 LAMP3 CCL19 CCR7 PLEKHG1 GRSF1 EBI3 MARCKSL1 MARCKS RAB9A TXNDC11 MLLT6 MGLL TXN TBC1D4

Column: 12943_2025_2231_MOESM11_ESM.xlsx-Table_S6-Unnamed_5
Genes (38): EXTL1 CLU ADORA2A ITGB8 CDKN2B INSM1 GYG2 RNF115 BMP2K GPR52 SERINC5 PHF24 ADCY6 ENO2 PCGF5 RABGAP1 HIVEP1 SOCS2 NET1 STAP2 FAH TMEM123 CCSER2 IL15 ANKRD33B SAMSN1 NUDT17 ZC2HC1A CNR2 SLC22A23 GYG1 ANXA3 ARHGAP28 IL15RA OGFR DAP CNR1 SLCO5A1

Column: 12943_2025_2231_MOESM11_ESM.xlsx-Table_S6-Unnamed_6
Genes (13): CCR7 SOCS2 ANXA1 IL27 STAT3 CD274 IRF1 IL10 STAB1 IRF2 ENTPD1 FTL IDO1

Column: 12943_2025_2231_MOESM11_ESM.xlsx-Table_S7-Table_S7_Curated_gene_signatures_used_to_characterize_fibroblasts
Genes (7): EFEMP1 CXCL11 PDGFRA CXCL10 CXCL9 PDPN DPT

Column: 12943_2025_2231_MOESM11_ESM.xlsx-Table_S7-Unnamed_2
Genes (8): MMRN1 LUM COL6A3 DCN MMP11 POSTN MMP14 FN1

Column: 12943_2025_2231_MOESM11_ESM.xlsx-Table_S7-Unnamed_3
Genes (5): APOC3 APOC2 APOA2 FABP1 APOC1

Column: 12943_2025_2231_MOESM11_ESM.xlsx-Table_S7-Unnamed_4
Genes (5): CCL21 HLA-DRB1 CD74 HLA-DRA CXCL12

Column: 12943_2025_2231_MOESM11_ESM.xlsx-Table_S7-Unnamed_5
Genes (8): TOP2A TYMS CCNB1 MKI67 DEK HMGB2 STMN1 PCNA

Column: 12943_2025_2231_MOESM11_ESM.xlsx-Table_S9-Unnamed_6
Genes (1716): SEM1 ARHGAP9 MDH1 PASK MRPS6 RERE UBE2D3 DDX3X MSL2 TOP1 SIK3 NOSIP PFN1 VAMP2 CD27 NCOR2 WDR45B TAB2 AGTRAP STING1 SYTL3 PGAP1 NAP1L1 HSPA1B PSMD14 CMTM6 ATOX1 ARGLU1 PHF20 MAF TNFRSF18 GZMA USP14 RPS27L RPS17 AOAH CHORDC1 ATP5MK CXXC5 ARF6 UBL5 RPSA ADSS2 CBLB CD96 COXFA4 FNBP1 PTPN1 RNASET2 RPL10A TARS1 CHD7 MIA2 GPATCH8 ECI2 BIRC3 ACTG1 EPAS1 NDUFA11 PABPC4 CTSW S100B SEPTIN6 ACAP1 VOPP1 COPS9 SMAP1 FAM53C ANXA11 JMJD6 NUFIP2 ZAP70 SSBP2 IL6ST RPL27 COX8A HIC1 RNF213 CASP3 GCC2 MAPK1 KAT6B SURF4 COG2 LAPTM5 RAC1 EVL APBA2 KLRF1 EIF4H SCX PTTG1 SUN2 CELF2 GHRL CHD4 ZNF276 HNRNPK LRRFIP1 RNF125 SIRPG S1PR5 DNAJC1 RHBDD2 CAST NOP10 ATP6V1F DRAP1 IL2RG IDS HMGB1 SKIL CDKN2C PRDX5 NFKBIA CKS2 TUBA4A GZMK ARID5B PTPN4 FAM174C DNPH1 ST3GAL1 RPL23 IER5L RPL30 MBNL2 CD84 HMGB2 THEMIS2 FYB1 AAK1 ZCCHC17 ABRACL RAP1A BNIP3L FAM107B NCR3 EEF1G CAPG NDUFS6 RAB14 MTPN C1orf162 ZMAT2 EPSTI1 KLRK1 JOSD1 ENO1 GZMM RPS9 WIPF1 S100A10 MGAT4A GK MOB3A YBX3 YPEL3 PCGF5 PSMB9 LYN S100A6 RPL28 SLAMF1 LAMP1 ATP8A1 GTF3C6 YAF2 HIF1A RPL41 SMC1A TRA2A DNAJB6 ZBTB38 RSBN1 RAC2 IL2RA ATP5MF TSPAN14 HTATIP2 ADGRG1 NUDC XCL2 TMSB10 MICOS10 JMY TMEM107 SC5D ATP6V0B HNRNPH1 KHDRBS1 CLIC3 SCML4 ITGB1 TRADD RPL31 JUND DDX24 NDUFC1 PILRB TLE1 SH3BGRL AHNAK NSMCE3 HOPX CLDND1 CD226 OSER1 IRF7 AGPAT5 CASP1 USP48 MIEN1 ATP5F1A RNF145 RPS24 HCST RPL10 SNRPD1 SAMSN1 RPS12 SLC15A4 ANKRD36C GLCCI1 NRIP1 AMD1 BACC1 TIFA HLA-DPA1 RPS3 NXT1 FCRL6 HLA-DQA1 RHOC CTSC ZBTB7A CCR7 B3GNT7 IKZF3 IFITM2 PTP4A2 EIF3J SESN1 DENND4A CCND3 COX17 NCOA3 HNRNPA1 BHLHE40 PPP2R5C CHCHD2 PSMD11 MAGOH ATP6V1G1 RCSD1 UBE2J1 TBX21 FLNA FRMD4B TFRC GABARAPL1 UBA52 VPS37B BATF IFT25 PDCD4 MRPL33 SAMD3 JPT1 EFHD2 TBC1D4 MALT1 METRNL CLEC2B RPL23A RPL24 LSP1 PNISR PLCG2 PDCL3 SAR1B EIF3F PIM1 GPX4 TMOD3 MRPL47 CIAO2B PPP1R12A RNF114 MPG MKNK2 ZFP91 NAMPT GCHFR SPATS2L GPR65 FOXN3 ELL2 SEPTIN7 TIAM1 TRAF3 COTL1 NHERF1 ASXL1 ZC3H12D RPL32 EEF2 CDKN2D SPOCK2 RPL22 BCL2 SELENOK DBI CCDC69 PRKACB UQCR10 SETD2 POLR2L DNMT1 CD164 PDE4D INPP4B PTPRE RNF115 EMD SOD1 RHOQ DHRS7 IL7R OCIAD2 MXD4 CCNI ZEB2 ZNF331 LEF1 N4BP2L1 NR4A1 KRT81 NDUFB4 FCMR CEBPZ SCLT1 ACTN4 ZC3H15 IL16 CHMP1B MRPS18C BIN2 MAPKAPK2 SET AFF3 XCL1 TAGLN2 TRIM59 NUCB2 BACH1 OFD1 CD3E SRGAP3 CCDC6 WIPI2 PIM2 EVI2A TPM3 FGFBP2 CFAP97 SQSTM1 MOB4 TTC38 CDV3 IFITM1 RPS11 GSTO1 LMNB1 REEP5 TBCA SYPL1 RPS16 NICOL1 LMNA ARPC5L SP110 GSAP GMFG DOK2 BCLAF1 MYL12B TBCC CLEC2D LYST PRKCH CD69 TENT4B ID2 CCL3L1 TUG1 FNIP1 CFAP36 DNAJB4 PDE7A TMSB4X SNF8 RPL4 RILPL2 NASP CCDC107 CERK CD53 SELENOW SYF2 CSTB PSME2 ARL6IP5 DPP4 TOMM20 SLC16A3 GPR18 FTL GUK1 H4C3 PPM1G KMT2A RPS29 HEBP2 ARF1 ATP5MC3 PERP ITGB2 DIP2A PHTF2 CDC42EP3 NKTR COMMD10 CIRBP TTN GBP2 CEP78 WDR74 SAMD9 ZFP36L2 PSMA2 HNRNPA3 RALGAPA1 HSPA9 RPS25 ARID4B CD8B CASP8 TXNIP FOSB RPS15 YPEL5 TMF1 TNFSF13B PSMB1 COX6B1 CDC42SE1 ELOVL5 NEDD9 HECTD1 YES1 DOCK10 FOXO1 ELOB URI1 OTULINL YPEL1 NARF PNPLA8 PRRC2C RPS27 H1-4 ERN1 GALM SRRT PDE4B CD82 COX7B SLFN13 HNRNPA0 SPON2 C9orf78 MRPL10 PNP SRGN TENT5C DTHD1 RASA2 C12orf75 AUTS2 SLC25A36 STAT3 USP47 TANK BUB3 ABI1 UQCRFS1 ZNF800 FKBP1A MARCKSL1 RORA PMEPA1 RBM38 TNFSF8 BTN2A2 ANKRD11 KLRC3 DDIT4 CISD2 MED4 ZNF207 TMEM123 KLF13 IRF1 OAZ1 SATB1 DEDD2 DSTN RPLP2 C12orf57 IFNGR1 PSMD4 TCTN3 PAXX GPR183 KLHL6 LRPAP1 PTGER2 PRPF6 EHMT1 PTPN22 RIPK2 GIMAP4 SEC14L1 RPL12 H3-3B GSTK1 BBLN MGST3 ZC3H7A ATRX IRF9 OASL SELENOS WDR26 EIF3K AKNA ADD3 CEMIP2 SNX5 MAP1LC3A KIR2DL4 HLA-C NR4A3 CHST12 NPIPB5 EED NDUFA12 CYB5B POMP MZT2A MAP3K8 FOSL2 SAP18 CAPZA2 RPL6 METTL8 RANBP2 TMEM141 PHACTR2 NABP1 RBL2 KLRG1 JTB NR4A2 PRPF38B B4GALT1 ERH FBXW5 ICE1 STRAP RPL18A PREX1 PTMA LY6E PPP2CA CDKN1B MBNL1 MT2A IGBP1 TSPYL2 CSNK1G3 RPL11 SSH2 GOLGA4 SUCO COMMD3 PSME1 LMO4 MAP1LC3B MSL3 NR1H2 NFKBID CD47 ODC1 HIGD2A RPL17 CYCS RPL15 WASF2 TCIRG1 EIF3G ANXA5 TMEM258 GZMB CAT BAG3 IFITM3 ROMO1 RPL37A LPCAT1 PBX4 RAB5IF CTR9 RASSF1 GNLY AHSA1 FAM111A ZNF644 SERINC5 SH3GLB1 TNIP1 PHLDA1 CAPN2 CD99 TOMM7 ANKRD37 PNN FCER1G RRBP1 BTG3 BIN1 MIDN RPS15A COX5A SERTAD1 CAPRIN1 VDAC1 GNA15 EIF5 SLC38A1 ASH1L GAPDH ACTB UTRN AIP APRT FKBP11 ICA1 CHD9 GGA2 PSMD7 GFOD1 ATP5IF1 ERGIC1 BRD10 KIF13B PARP8 TNFSF9 PNRC1 TMCO1 H1-10 MAP3K2 RPL29 RPL21 GSPT1 TRAF5 PYHIN1 MT-CYB PRDM1 HSP90B1 PATL2 PTGDR MT-ATP8 FAM133B CD55 CD3G DGKD ABHD17A DDX5 IDI1 TMEM156 IRAK3 TPP2 RBM3 PLIN2 GTF2B PSMA7 ARHGDIB HLA-A UBE2D2 DNAJA1 SLA SEC11A SRSF2 PLEKHA2 EIF4A2 FBXO11 TRMT112 ITK MTSS1 EIF4A3 CD247 SACM1L CCSER2 PDIA3 TYROBP COX7C SEC61G UBE2H LAYN SUGP2 RIPOR2 JMJD1C RPL39 PPP1R15B DENND2D CREBRF SNX9 KDM5A KRT86 UQCRB TRAF4 RPS4X HERPUD1 SPINK2 DNAJA2 MT-ND5 PWWP3A PXN NDUFB3 SYAP1 USP12 CUTA SLFN12L EIF3H TPT1 CCNG2 LTAP1 RPL7A IL21R NDUFA1 CHD1 TRAPPC2B ME2 NDFIP1 CEBPB FOS CD38 CSGALNACT2 S100A4 SORL1 GOLGA8B EOMES CD44 TSPYL1 NSMCE1 ZEB1 ARF4 LTB LUC7L3 FURIN CD74 CFL1 AHI1 BCL2L11 SUMO1 KDM6B AP3M2 PRSS23 TPI1 SYNGR1 HINT1 COX20 CNIH1 NCAM1 GABARAPL2 CGAS HSPB1 CD8A TRAF3IP3 RPS26 SNTB2 TOB1 NOP58 DUSP10 HSPH1 BTN3A2 ZNRF2 BRD2 SLC5A3 EIF4E GDE1 ITPR1 LDHB SELPLG ETS1 PMF1 ZFP36 ANAPC11 MRPL52 ISG20 SH3BP5 N4BP2L2 NFKBIZ SKP1 SLC20A1 PMAIP1 WSB1 NBN STIP1 CEBPD PPP1CA LIMA1 SYK PKM VAMP8 RPL37 SEPTIN11 TOPORS ZNF267 HSPA8 LCP1 EIF3D TP53INP1 PPA1 CD4 TNIP2 SMAP2 SERPINB1 CD40LG SRSF7 RPL18 PCMTD1 USP28 KMT2E ELF1 TRAT1 TMEM243 PRDM2 NCOA7 IER5 RPL19 RPS8 KLRC4 HLA-DRB1 B3GNT2 TMA7 SNRPC LEPROTL1 ABCB1 TALDO1 PIM3 TOMM6 ISCU TAF7 PSMB6 PPP1R18 ATP5MC2 ABI3 ZRANB2 NFKB2 CMIP TMEM50A MT-ND3 MYL6 GNPTAB RPS2 TNFSF14 PCM1 EDF1 DDIT3 PLP2 FGL2 CASK PLAAT4 ISCA1 APMAP TBCB SH3BGRL3 PLSCR1 RESF1 TNFRSF25 SOCS1 EMP3 UBTF PDZD8 MAST4 UBE2F LAT EML4 SKAP2 LGALS3 LST1 DERL1 TRAPPC1 HBP1 ICAM2 GYPC SLAMF7 CLTA PTPN12 UBE2S RGS2 ZBTB1 ZMYND8 FTH1 CD160 LBH SESN3 MBD2 MAP4 PRKCB PRF1 RPS7 SRRM2 TOMM5 IQGAP1 SPART IFRD1 FBXO34 RPL8 RHOB PTPN2 BLOC1S1 NKG7 SYTL2 SAT1 RPL5 MAFF PLEK ABLIM1 ITM2A SLC25A6 ANXA7 ODF2L TRAPPC10 RNF166 HSPA6 ENTPD1 CD83 HERC1 ICOS CD28 ORAI1 MYOM2 ERICH1 RPL14 YWHAB RAB11FIP1 GPR174 ARHGAP18 SLC25A39 FCGR3A SH2D2A HLA-B MRPL18 TRIP12 ESF1 SELENOT TXN CALM3 CTSH PAIP2 KLRC2 IRS2 CCT4 STK38 HLA-DQB1 KLRD1 NMRK1 SRSF5 MYBL1 CMTM7 RNF139 HBS1L H2AJ CD7 UHMK1 RSRC2 PGAM1 CHMP2A CAMK4 NUCKS1 RPS6 KLF2 ZNRF1 CCNH WDR1 IRF2BP2 SEPTIN1 RTKN2 SOCS3 RTN4 DHRS3 TXNDC17 IER3 ZNF292 TOX GYG1 RASGEF1B HMGN3 VAV3 NDUFA7 GRB2 IFNAR2 UBE2I PSMB2 KPNA2 NDUFB8 PSMA3 NDUFA13 ANXA6 ARAP2 IKZF2 XAF1 NINJ1 AGTPBP1 SLC3A2 RPS27A JUN IQGAP2 TRIM22 TCF25 DUSP2 TUBB2A IL1R1 ATP5ME STAT4 JAML BPTF ACP5 FKBP4 SERPINB6 CYTIP NIN CAPNS1 IL2RB RPL38 GADD45A PET100 MBP HERC2 ATP1B3 NFE2L2 NAA50 NDUFB2 CCPG1 COX7A2 RPL13A ARID5A NDUFAB1 TMEM179B HLA-DPB1 ASF1A CTSA CTSD ANXA2 TMEM167A RBM39 CHD2 ZFP36L1 RPS21 INTS6 SLC4A10 ICAM1 H2AX RNMT ATM ACAA2 RCAN3 UBE2A TIGIT FXYD5 HSPE1 MIS18BP1 RANBP1 HERPUD2 SPTBN1 ARPC2 SELL MT-ND1 TGFB1 HSH2D HSPA5 CCL4 SH2D1A G3BP2 SOD2 FIS1 CREM DUSP4 TLK1 AHR NUDT5 SPTY2D1 NDUFB1 HNRNPAB PSMC5 TERF2IP SERBP1 MYO1G NR3C1 TMIGD2 KLRB1 DUSP5 PFDN2 GZMH MYL12A FCRL3 UGP2 CCT6A DCTN6 SRPK2 RPL34 PIK3R1 ITGA4 LIMD2 IFI16 UXS1 IER2 PRMT2 MT-CO2 SLC25A3 YWHAH SUB1 SDF4 MT-CO1 GLRX CST7 XRCC6 PTMS CCDC117 NDUFA2 CD2 PRDX2 LIME1 MT-ND6 CCDC82 MYADM ALDOC DDX21 CDYL SCAND1 DYNC1H1 PPHLN1 RPL27A KIF2A NOL7 LAIR2 IGFLR1 EEF1D RPS13 SF1 SUMO2 NAP1L4 BICDL1 GBP3 CORO1A UBE2N RACK1 TAOK3 ADI1 PELI1 MCUB GADD45B CKLF YWHAQ PPM1B FMNL1 CALR DNAJB1 COX4I1 CALM1 TM2D3 BCL2A1 CSK LYAR HAVCR2 APOBEC3G PSMC1 PPDPF ALOX5AP EIF1 RPL36 TMEM160 BAZ2B JAK1 PRKX SP100 ALG13 CAPN12 IL1R2 NDUFC2 PSMB4 COX6A1 ARL6IP1 ARRB2 STK17A AKAP5 TECR RPS10 TAF1D DUSP16 CYRIB STK17B MORF4L1 SPCS1 FES ATP5MJ SNU13 TIPARP ELAVL1 PPP1CB TAP1 HSP90AB1 MRFAP1 BTG2 ANXA1 SF3B5 CD6 STARD7 C1orf56 EIF1AX USP15 MAN1A1 LDHA BRD7 MPC2 TUBB4B APOBEC3C CRYBG1 ITM2C DUSP1 DYNC1I2 IVNS1ABP CDC14A EGR1 CD63 LAMTOR5 BZW1 TES TNFRSF1B THEMIS PFKFB3 TRA2B DCAF11 TNIK IFI44 TNFAIP8 TUBA1B ARHGAP30 SGK1 N4BP1 CCND2 PTPRJ PHYH RAPGEF6 PTPRA COMMD6 ASAH1 CD58 SDCBP TAF9 IRF4 PRR5 TARS3 MXD1 GSTP1 SFPQ BST2 SMAD7 RBM8A ABT1 TSHZ2 REXO2 TNFRSF9 LPGAT1 TXK GPCPD1 NUCLEOLIN HPGD VAMP5 TENT5A BCO2 HNRNPU RPS4Y1 S100A11 ARHGEF3 MCTP2 METAP2 LPIN1 CYTH1 MCL1 DYNLL1 ATP2B1 LTA4H MIF RPL36AL HCLS1 TLE5 ZCCHC2 REL TNFAIP3 EID1 IPCEF1 APOL6 GPR171 CLTB HSP90AA1 RGS10 CHURC1 YTHDC1 BRAF PSMB3 DYNLRB1 KIT LITAF COX5B GNG2 IDH2 GBP4 ARL4A RAP1B SMARCA2 DGKA FAM177A1 MAP2K2 FABP5 BTF3 ISG15 MYLIP PTPN7 HNRNPA2B1 RPLP0 IL4I1 TNFRSF4 CD81 TMX4 EIF3E NME2 ARHGAP26 CXCR4 BCAS2 CD52 TSC22D1 RPL35 ITGAL KLF6 SIVA1 SSB EMB UQCR11 HNRNPL EEF1A1 HELB STX11 CYBA PIP4K2A COPE AQP3 EMC7 ARPC3 ANKRD28 RPS19 MACF1 DAD1 SRP14 MAT2B WBP11 SNRPE ETFB RC3H1 RPS18 PSMB8 GABARAP ZNHIT1 CD300A RSRP1 ATF3 AKIRIN2 PARK7 RPS28 MRPL51 RPS3A PGK1 ZBTB16 CYLD BIRC2 HLA-DQA2 RPL26 MYO1F DDX17 RAB2A CTLA4 SEC11C SH2D1B TLE4 UBC CACYBP CYFIP2 FAS PURB PRMT9 F2R RPL35A PRNP FAU CCR6 NIBAN1 COX16 CLK1 OTULIN CLIC1 WNK1 HLA-E CTSZ RPS20 DNAJA4 SLC7A5 NFIL3 COX6C TYMP NT5C3A LAT2 ADRB2 TGFBR2 TERF1 KIF5B STAM SRSF9 RIOK3 RIN3 B4GALT4 CNOT2 CCL5 JUNB MRPL54 SLFN5 TSC22D3 CSRNP1 ABHD3 RBMS1 MAL HNRNPLL C1orf21 PIK3IP1 CARD16 ARIH1 NACA KCTD9 RAB9A GK5 CMC1 CYP51A1 IL18R1 GBP5 CLTC ITGA1 PABPC1 RPL13 MRPS24 OSTF1 ATP5F1E KLF3 MAT2A C19orf53 CCDC88C YIPF5 FOXP1 RAB8B R3HDM2 CCL4L2 C1QB EIF4G2 HLA-DMA HNRNPUL1 SBDS PAK2 CD3D SFT2D1 ATP5MG DNAJB9 MT-ND4L CFLAR MRPL41 RPL9 PSMD8 CORO1B RGCC CSNK1D RBX1 RAP2B GIMAP1 CNOT6L PAPOLA LAMTOR4 RNF19A AKAP13 MACROH2A1 RAN ZNF652 ARL4C TCF7 RHOH HLA-DRA LGALS1 USP36 LUZP1 KLF9 AKIRIN1 PTPRC PTGER4 EBP PRP4K PRDX1 RHOG PEBP1 SYNRG TFDP2 PDE3B SPRY1 ATP6V0E1 YWHAZ LAPTM4A TSPO TTC39C ARRDC3 S1PR4 LDLRAD4 RPL7 PPP1R15A DYNLT3 PLAAT3 RUNX2 ZC3H12A GLUL SERPINH1 ICAM3 HSPA1A RUNX3 EEIG1 SYNE1 TNF UBE2B CCNT1 BCL11B IL4R DDHD1 HNRNPDL IL32 BTN3A1 SMDT1 HIPK2 RGS1 EAPP SPRY2 IGF2R DPP7 WDR83OS RPLP1 PPP1R10 WASHC3 CSF2 UBXN1 UBE2K IRF8 CCL3 PLEKHA1 NOP53 TPST2 ARPP19 RPL36A SMS DHX36 CFAP20 BIRC6 B2M RPS23 VIM UBE2M SARAF ETF1 H1-2 LIMS1 AREG ATP6V0C CALM2 HLA-F DBF4 SEC61B RPL3 TAX1BP1 SLIRP CXCR3 PDE4A NFKB1 BEX4 DGKZ IL10RA PER1 RBPJ ZFAND5 PSTPIP1 RABAC1 HSPA4 ADGRE5 UBB SERPINB9 SLA2 P2RY10 RELB ARPC1B CRIP1 HSPD1 GIMAP7 NAB1 BAX SLBP ZFAND6 NDUFB7 TLN1 H2AZ2 MT-CO3 PHPT1 FYN ARFGAP3 ADAM10 CNN2 UGCG RASGRP1 RBM22 SAMHD1 HELZ PFDN5 ARHGAP15 PMVK SPN EZR CUL3 ELK3 CCL20 RPS5 CHKA IKZF1 NSD3 CXCR6 FLT3LG PBXIP1 BOD1L1 XBP1 NPM1 ATP10D RASGRP2 PLAC8 MT-ND4 NCK2 TRIR CTNNB1 RFTN1 FOXP3 RYBP IFI6 ANKRD12 SF3B6 INSIG1 ARMCX3 TAGAP PTGES3 CRBN PARP1 SVIL EEF1B2 H3-3A CMC2 AP2M1 ZFAND2A ANP32B UPP1 RAB29 ST13 TSNAX LAG3 PSMB7 KDM5B MT-ND2 TAMALIN NDUFS5 BRK1 NDUFV2 RPS6KA3 RPS14 SAR1A GATA3 MATK POLR1F CRTAM STOM MT-ATP6 NEU1 UCP2 IFI27L2 IFNG ABHD15 SYNE2 KLRC1
